Gene lists read by software from the paper's tables and supplementary files (Rummagene). Names were converted to human gene symbols, whatever the organism studied; row order is not kept.

Genes (5): GCK, GPI, OGT, HK2, GFPT1
Column: v1.xml-Table_1-Gene

Paper: PMC3961843
